Paper: PMC13625031
Source: Rummagene, which extracts columns of genes from supplementary tables. Genes are given as human symbols even where the study used another organism, and not in the table's order.

Column: CGT-26-5-E15665232357300_SD1.pdf-0-Gene
Genes (12): IER3 BARX2 TNNT1 PRC1 EREG OGT SNX30 KRT8 LPXN BMP2 HMGA1 ANLN
